Paper: PMC9106834
Gene lists read by software from the paper's tables and supplementary files (Rummagene). Names were converted to human gene symbols, whatever the organism studied; row order is not kept.

Column: v1.xml-Table_2-MappedGene_s
Genes (8): ZFYVE28, CHRM3, ADK, GULP1, ERBB4, CTBP2, OAS1, NBAS
